Gene lists read by software from the paper's tables and supplementary files (Rummagene). Names were converted to human gene symbols, whatever the organism studied; row order is not kept.

Genes (8): TRPM7, TRPV6, CACNA2D3, TRPM2, TRPC6, TRPV2, CACNB4, CACNA2D1
Column: fcell-09-616933.nxml--Channels
Caption: ([Ca2+]i), and play important roles in the cell death and survival of UGI cancers (**Table 3**)  Overview of calcium channels with roles in the cell death and survival of upper gastrointestinal tract cancersTRPC6TRPV2TRPV6TRPM2TRPM7CACNA2D1CACNA2D3CACNB4

Paper: PMC7991738
